Gene lists read by software from the paper's tables and supplementary files (Rummagene). Names were converted to human gene symbols, whatever the organism studied; row order is not kept.

Genes (6): BIRC3, BCOR, BCL2, CALR, BCORL1, BRAF
Column: BLOOD_BLD-2024-024607-mmc1.pdf-2-ASXL1

Genes (6): CXCR4, ETNK1, DDX41, CEBPA, CSF3R, DNMT3A
Column: BLOOD_BLD-2024-024607-mmc1.pdf-2-CBL

Genes (6): IDH2, IDH1, GATA1, GATA2, EZH2, FLT3
Column: BLOOD_BLD-2024-024607-mmc1.pdf-2-ETV6

Genes (6): NOTCH1, NPM1, KRAS, MPL, KIT, MYD88
Column: BLOOD_BLD-2024-024607-mmc1.pdf-2-JAK2

Genes (6): PPM1D, PSMB5, PTPN11, SETBP1, PHF6, RUNX1
Column: BLOOD_BLD-2024-024607-mmc1.pdf-2-NRAS

Genes (6): SH2B3, STAG2, SRSF2, TET2, STAT5B, TP53
Column: BLOOD_BLD-2024-024607-mmc1.pdf-2-SF3B1

Paper: PMC11530364
